Paper: PMC11970549 (part 2 of 2)
Source: Rummagene, which extracts columns of genes from supplementary tables. Genes are given as human symbols even where the study used another organism, and not in the table's order.

Column: IJC-156-2210-s001.xlsx-D_-_Secretome_-_transcriptome-Unnamed_3
Genes (39): FMO5, HP, MAN1A1, TLN2, PKP2, APOB, FNDC3B, YAP1, VIL1, PCBD1, GPC3, C5, CST1, ANPEP, NQO1, LEFTY2, ENPEP, FGF17, CER1, APOA1, SLC2A3, EFEMP2, EHHADH, EPHX2, BMP2, HMGA2, GNPAT, ITGA5, SCCPDH, MACROH2A2, CYP26A1, F10, P3H2, TFPI, COL4A6, SFRP1, PDGFD, LIPG, GCNT1

Column: IJC-156-2210-s001.xlsx-G_-_ChiPseq_evaluation-A1CF_1
Genes (19): CIDEB, GPC3, FGA, CD177, TM4SF5, AMT, MEP1A, PRDX6, DHRS11, FLRT3, DUSP9, SOX11, MLH1, AFP, APOC3, ADM, RNF128, NME4, TNNC1

Column: IJC-156-2210-s001.xlsx-G_-_ChiPseq_evaluation-ASGR2
Genes (10): SERPIND1, DNALI1, FGD6, TTR, ATP8A2, HMGCS2, SLC28A2, TF, SLC13A4, SEMA3E

Column: IJC-156-2210-s001.xlsx-G_-_ChiPseq_evaluation-ABAT
Genes (444): TNIK, TTC3, EPHA4, TSPAN6, FARP1, LGI1, EXT1, BAHCC1, HAS2, APOA1, PITX2, STEAP1B, RRBP1, COBL, MTA1, SLC7A7, TMEM135, PIGC, CAPN7, GALNT12, DNAJC6, PLOD2, CERS6, COL2A1, GALE, SNCA, ASGR1, ZAP70, ENAH, CCDC81, SGPL1, POFUT2, F10, SLC2A3, ALCAM, SPRY4, MNX1, HDHD3, ADAMTS3, RXRA, CPS1, PDLIM7, APOE, CST2, DSG2, SOAT2, LDOC1, COL9A2, KIF13B, ACAA1, PCBD1, ACVR2B, FLRT2, HMGA2, KCNK1, VIL1, RBP4, FAIM, GATA6, SLC26A2, EFEMP2, EPHX2, CTSE, NEK2, ROR2, DNPH1, ABCD4, ANP32A, NPY, KIT, TBX3, COL4A2, TUFT1, LAPTM4B, DUSP4, PKP4, TLE2, ARL3, MMP15, ID3, NCOA6, POLI, SV2B, LRRC1, ASAP2, ADD3, CASK, CLDN3, PITX1, PDXDC1, PAQR6, IGFBP6, TENM4, GPSM2, KANK1, UGDH, SLC35E3, GALNT11, DKK4, TRIM45, EFS, NRG1, HHEX, ECHS1, ID1, TMEM14B, FZD2, PLCE1, IGSF3, SLC2A14, F7, COLEC12, DKK3, CALD1, DAG1, C5, MET, EPCAM, ACKR3, ANKMY2, DNAJC22, TMEM260, TFPI, SLC25A24, SCCPDH, LRP12, RARB, KIF11, SMARCA1, STC1, RCAN2, PCTP, PLCB1, NEO1, LOX, TRPA1, PON2, TP53I3, SLC25A13, SALL2, SORD, SOCS2, PAX6, VANGL1, CST1, ANPEP, RAB25, LGR5, SPOCK1, LRP10, HIPK2, CHD7, DOK4, CKB, HOXA10, OBSL1, RGN, CA11, TTN, EPHA3, CNTNAP2, BTBD3, RYK, MAP4K5, TYRO3, PRAME, CCKBR, VEGFA, CHD1L, LEFTY2, SERPINI1, RDX, CDH12, SPATA7, TBC1D16, SALL1, CPN1, LHX1, HABP2, ATRN, AMBP, CITED2, GAMT, PRKD3, CDH2, MAVS, ARHGAP26, TLN2, ENPEP, DGAT1, EFHC1, PRKD1, ACOX2, SLC1A1, DUSP6, BCAT2, FMO5, RELN, SOX17, GPC4, ANGPT2, SACM1L, CEP55, BAMBI, CPNE1, SNX7, FNDC3B, PLAGL1, COL4A1, SLC27A3, PPFIBP2, ANKRD6, PDZRN3, RIPK4, PROS1, APOA2, FBN2, DSP, PLEKHA6, ZNF133, LIPC, FMOD, MAN1A1, ROR1, CEP70, PGM3, PLEKHB1, SLC27A6, DDAH2, FZD5, COL11A1, ENC1, GALC, FZD4, HES1, TNFRSF11A, APLP2, MEIS2, ITGA5, FOXA2, GATA4, TM7SF2, LPGAT1, CPZ, FBLN2, GLB1, MOK, SDC4, HDGF, EPOR, GPR161, SLC3A1, TMSB15B, AGMAT, S100A10, TMEM14A, ERBB4, DDC, NREP, ASTN2, TIPARP, CA4, ELL2, NRGN, ABHD14A-ACY1, CST4, BEX1, GRB10, ABCC6, F3, SLC39A14, HOOK2, PNPLA3, HAVCR1, PTPRG, WLS, NR2F6, NRCAM, PTPN13, FABP1, APOM, CA2, NRXN3, NINL, CPE, VCAN, COCH, KCNK12, ETFA, DGKZ, NKX2-2, EFNA1, GATA3, ESRRG, GCNT1, HPX, HAPLN1, TCF7L2, MAGEF1, GYG2, RAB17, MGST2, ALDH6A1, HPN, GATM, GOLM1, DMD, SH3BP4, LLGL2, TSPYL5, PAM, TSKU, SOX12, SUCO, ISOC1, PDGFD, KRT15, FKBP3, FZD7, CKM, CADM1, TAF9B, FGG, WFDC2, YAP1, ZIC1, VILL, ZC3H14, DKK1, SH3YL1, TCEA2, SERPINE2, RERGL, FN1, NQO1, LAMB1, CTSV, GNPAT, SFRP1, RND1, RBM8A, ELOVL2, CYP26A1, SLC2A10, MN1, SST, ARL4D, PLXNB1, PLXNA2, TSPAN3, TSPAN12, STX3, SLC7A5, GGCX, AGT, NT5DC2, SMAD6, KCNJ16, ALPK3, EFHD1, APOB, PGF, GLUD2, PCDH7, CLDN18, FAM184A, IL13RA1, DSC2, FERMT2, SLC35D2, IVNS1ABP, EPHA2, CRELD1, PDZK1, TPST1, IRS1, GAD1, SGPP1, EHHADH, ATP9A, GPHN, DLG5, FRZB, RHOBTB3, CRABP2, PFN2, LIPG, COL13A1, ISL1, HS2ST1, SCD, NQO2, LGR4, SLCO2A1, FADS1, TUBB4B, ZNF512B, ODC1, ASXL1, HLX, ABCC4, COL18A1, POGK, COL4A6, F2, MYRF, DAAM1, PCBP4, MSRB2, GPR37, AHNAK2, AQP3, BMP2, ACVR1B, AGPS, PKP2, ECHDC2, ATP1A2, AGPAT4, SNTB1, APOA4, ID2, B4GALT4, PDE9A, SATB2, DENND1A, PIK3R5, GULP1, PPARGC1A, OXTR, DIO3, LRP2, SPHK2, ARHGEF40, CER1, KRT8, TNFRSF21, CRLF1, ITGA7, SLC27A2, ST6GALNAC2, TGIF1, AUTS2, NRP2

Column: IJC-156-2210-s001.xlsx-J_-_Resistant_genes_YST-like_c-A2M-AS1_1
Genes (1101): ZNF594, JAML, GLIS2, IZUMO4, ZNF671, PLVAP, BORCS6, LRFN1, KCNK7, UBOX5, ADO, ZNF845, ESS2, ATL1, CNR2, FMO2, TRPM6, UPK2, TSTD2, FCN3, VSTM4, BLACAT1, CNTNAP3C, VPS33A, GIN1, GSDMB, CIMIP2C, DCUN1D3, ZFP28, DCDC2, ARMC3, OR2B6, ZNF597, ACOT6, REXO5, FUT4, UBXN10, TTC36, EID2B, RAB36, KRT39, ITGBL1, GMEB2, FADS6, ZNF320, PADI4, GNPTG, ASB7, TRAPPC14, PABPC1L, IFNK, CCDC149, COX7A1, HAPLN4, SLC4A2, ZC3H11A, CIB3, GLP1R, B3GNT8, CPNE9, KCTD11, NPNT, NRL, TP53TG5, ZNF24, OR5AU1, RNF20, WDR20, SLC28A2, FAM131C, TSPAN7, AQP9, AQP12B, EFHB, PPP1R37, HHIPL1, AARSD1, MYO7A, HSPA1A, TAPBPL, DDX41, IPPK, CCDC157, EFCAB3, TADA1, PRICKLE3, DMAC2L, ART1, CLBA1, TAS2R31, IL10, IRGM, PEBP4, UPF2, ZNF284, PCDH20, ERO1B, AGTR1, KRABD3, CLRN3, ZNF142, AGR2, GPER1, TAP1, DDX49, ANKS3, E2F6, PSMA8, CTRL, GUCA2A, BTBD16, SCN11A, TSC2, ARTN, ZNF776, PIGO, SLC5A8, ZNF552, ROBO4, IL4I1, PRDM7, CD84, E4F1, CXCR5, VIL1, METTL17, SH3TC1, APOL4, BTN1A1, ALDH3B1, ZNF135, ZC3H12A, HTR1D, MED20, GPHA2, FCGBP, GYS2, SLC18A2, NCMAP, HLA-DOA, DXO, ZNF225, ZSCAN31, RAB19, GFI1B, BIN2, CHRM5, PLCB3, BMX, IFT56, ZNF426, CAND2, CHPT1, PTGER1, DNAJC14, GMIP, EFCAB12, ICAM5, LRRC45, SLC27A2, PTGES3L, TOR1B, CCDC60, IL7, PCDHGB7, SP1, EIF3C, DCAKD, KLHL35, ZNF44, NCF1, TRIM32, DDX4, AMN, MDFIC2, BRPF3, RRH, BIRC7, RNASEL, NEURL2, CHGB, CKMT1B, NOMO3, CACNA1H, BTBD18, PRMT7, DPEP2, THAP10, SCIMP, CD72, SHD, IGFL2, GJB1, KPTN, STEAP2, VPS52, PGBD1, TCEANC, CYP2C18, ZNF527, UPK1B, GPR20, BIVM, ST8SIA1, RHBDD3, GDAP1L1, B3GAT1, STAT5A, OR2A7, CEP68, CLEC1B, TTC21A, DRICH1, HPGDS, TMC5, DNLZ, ARHGAP33, LZTS3, LHX9, SPDYE2B, MDH1B, U2AF1, GPAT2, WDR88, IL36R, SPAAR, PPIL2, ARL14EP, ZNF653, FAM131B, FOXO6, FNDC10, SPN, NPIPB6, CC2D2B, CLIC6, RGL3, FGF3, CCDC73, WDR5B, GTF3C5, FUT1, MAGEB2, MAN2B1, TCP10L, IQUB, DEUP1, ZNF282, KCND1, NAPRT, GLI1, ZNF497, P2RY11, CCDC61, CDPF1, SENP8, NBPF6, OLIG2, ERMARD, TBX19, PLEKHN1, NAT1, SULT1A2, SLC4A10, LAMA3, CLCNKB, CCDC42, RAPGEF4, DCAF11, TNR, ZNF658, VCPKMT, LTB4R, SPHK2, PRSS21, MON1A, SEC14L6, TICAM1, OTUB2, NKPD1, WDR91, RSPH1, LSMEM1, TAF1C, CD300C, ZNF783, CYSRT1, IL17RB, TRHR, KDM8, FANCE, HSPBAP1, RNF31, CLK3, ZNF628, UBIAD1, CPLX4, KLHL32, TMEM151B, SYT5, TSTD1, AP5S1, MUSK, FLT4, GNAT2, FAM221B, ERP27, SYNGR4, RFT1, ZNF2, ZNF318, LBP, RHBDL1, FRMPD2, PRSS53, PEX11A, OTUD1, TMEM102, DOT1L, FBXO41, CSNK2A1, HDAC3, PCDHB3, ANKRD2, CRYGA, SLC14A2, PAPOLB, TRPC5OS, CTSG, USP21, IL20RA, FITM2, ATP7B, NHEJ1, ARRDC2, CA10, NCDN, TTLL9, AGRP, HPSE2, CCDC134, PCDHB9, FRRS1L, DPT, TDP2, GPD1L, MYADML2, PYM1, BSX, OGFOD2, ZNF347, SLC17A8, SNX22, TUT1, PTH2R, FAM151A, TRIL, FAM167A, CDK9, GOLGA5, NKX3-1, PGS1, ABCC11, CLCNKA, ELMO3, SLC36A1, AGER, DDX47, PRLHR, ABCA12, SLC37A2, IL1R2, ODF1, STPG4, LPO, FAM240C, GAGE10, TNFSF13, FHIP1B, ZNF442, FBF1, RAB24, ZNF792, FBXW9, CEL, FIZ1, SPDYE9, MTCP1, CBS, PPM1M, THNSL1, TENT5D, DPH1, ASIC4, GMPR2, LRRC37A2, LRRC72, NPIPA7, EEF1AKMT3, LTF, CPAMD8, CCNL2, GPRASP3, COG2, NUDT7, ERICH4, SLC30A3, ZNF132, PRDM12, SMTNL2, ZNF408, TNFSF13B, MYT1L, VWA5A, CXorf58, AKAP14, PRPF38A, MYO1H, SLC26A9, DPH6, PCMTD2, LBHD1, LRP3, MRLN, LYG1, MIGA2, COXFA4L2, DHFR2, P2RX3, ATXN7L2, APOBEC3D, TSHR, KCNIP4, ITGAL, PCDHB10, ABCG5, LMOD3, CCDC175, WRAP53, RBM34, ANGEL1, OSBPL7, OR2AG2, RTP4, ATG4B, EBLN2, RXFP1, TC2N, ORC3, SLC12A9, TSSK4, ZBTB26, ZNF324B, WDCP, ZNF841, NANP, IPO13, FUZ, PRPH2, NEURL3, PIAS4, CELA1, WBP2NL, PRX, WNT11, TBC1D8B, MYMX, RTL6, KBTBD4, CCDC142, TMCO6, PDE12, EPPIN, FNDC8, DRC3, KBTBD12, CYP21A2, POLI, TAS2R30, PEX12, KLHL31, CCDC186, NUTM1, FASTKD5, IRGQ, ZNF750, RAMACL, ABCB8, MPZ, SARS2, POU5F2, VMAC, ZNF780A, CCDC163, MOCS1, ABHD13, COG4, NR1H4, AANAT, EARS2, SULT1A3, CDK18, HTR2A, MEIOC, AAAS, OR51E2, IGFBP1, NPS, UNC5CL, RHOF, TMCC2, ANKRD16, LTC4S, HAL, CLSTN3, GCC1, ZNF799, FLRT1, CLDN15, CSTF1, CELF4, IL27RA, FLT3LG, ETNK2, FAM111A, GPRIN2, ZNF222, PLPP6, TMEM143, FAM185A, EIF2B1, LRRC24, DLX4, TP53TG3D, ZNF7, LRRC47, TSNAXIP1, NINJ2, ZNF230, SLC15A5, ZSCAN22, TMEM39A, ADCY10, MASP1, KCTD8, GALR2, CRHR1, NPIPA5, SMIM17, RAG1, MFSD2B, ZNF454, TCF24, ZNF268, NCAPH2, ZCCHC18, TRIM60, KCNRG, OXER1, CRYBG1, GGA1, ZKSCAN2, CIPC, ZNF112, AMPD1, ZNF517, CHD1L, ZNF221, ANAPC2, DHX35, POLR3E, DNAI1, LDB3, DKKL1, MYBPHL, ARRDC1, SELENOV, LRRC52, CLXN, LY6G5B, HSD3B7, DNASE1L2, ZNF250, SENP3, LIPM, AKAP3, IBA57, FCSK, ZNF17, ZBED1, TUBGCP6, KRABD4, EFS, RPAP1, SEC23IP, ANKLE1, DAGLA, LBX1, MCHR1, SGSM1, LRRC37B, PARS2, ZNF614, TRMT2A, ZNF816, PRAME, UPK1A, CLCN2, FUT5, SH2B2, HLA-DMA, TJAP1, KANK3, TEKT1, KCNC1, TEX19, RMDN2, ALG10B, FZD1, CFAP43, PROSER3, LHB, MEIG1, FAAH, CDH23, NOMO2, SMIM18, CASKIN2, TDRD10, SH3BP5L, GRIN3B, ZGLP1, HMCES, LGALS8, RNF8, LURAP1, CHRNA6, ZNF229, TRMO, TYMP, AAMP, AOAH, NANOS3, TBC1D10A, PROCA1, SAP30L, PAH, KYNU, EYA2, PPFIA3, NFKB2, ZKSCAN4, ZNF12, NTNG2, RRP8, ZNF692, UBXN8, MMACHC, KIFC2, SNX31, SLC43A1, ZFYVE27, GORASP1, LRRC73, S1PR5, CHST4, SPTSSB, GET4, DHRS4, POLR2J2, ITGAD, TNNT2, CFAP52, ZNF214, ACSBG2, DTD2, ANKRD13B, RNF123, ZBTB34, ZNF554, TRIM39, STXBP5L, SIRPA, HSPB2, ITGB6, ERMP1, ALDH16A1, PON1, CCER2, LAT, KCNE5, RIPPLY3, ZNF777, DDX31, ABLIM2, SCUBE1, CILP2, LGALS9B, FLG2, FCHSD1, HSF4, MYOZ3, TEX101, PRR19, NPIPB4, TMEM213, FKBP2, SPINK4, DDN, SACK1A, EVA1C, PAQR9, SMG9, ZBTB6, TTC5, P2RY6, ITPRIPL1, ZNF665, SERPINI2, FBXO47, DPF2, TMEM139, PNMT, CCL22, PSPN, HAUS7, ZBTB22, PPFIA4, HNRNPA1L2, PTPN5, CABLES2, ARMC12, SMPD2, LDLRAD1, PCDHA4, GPR34, TOP1MT, GIMAP1, OXSM, SNUPN, ARHGAP30, PRSS48, MUC5B, SHISA4, OVOL3, ACTC1, RGS8, PPP1R3D, LGR6, HEATR6, ARVCF, RBP5, ARPIN, GDPD1, ADGRD2, TOMM40L, LGI2, CHST13, HDHD3, RSPH14, NEUROD2, GDPD3, GPR3, COX15, TKFC, ACKR4, LAMB3, ACTR8, STK36, MED18, ZNF140, TIMM23B, ZNF223, FFAR4, BAG6, CALN1, HPD, ZNF317, BAHD1, ACBD7, ZNF174, MED25, SYK, TUBB1, BBS10, METTL18, RNF25, VWA3A, GATB, GOLGA6B, ZNF285, RAD9B, USP27X, OLAH, ACRV1, ZNF547, RTEL1, ZNF707, GSDMC, BTBD17, ZNF133, ALOX5, ZNF540, IL2, KCNK15, MYLK3, CCDC127, ODAD4, BICRA, SEMA4F, ZNF341, MSLN, ADCY5, ABCA2, TAS2R46, MISFA, ANKRD45, ATOH7, RBM45, GAL3ST2, PHLDB3, DRC11, ZNF77, DHX58, OR8A1, EGFL8, HEATR4, MEOX1, SHLD3, DDX25, DPH7, BBS12, NAGS, RIMBP3C, ART4, BTK, PARP10, ZNF623, XG, HSF2BP, TIA1, ENTPD2, CASQ1, EIF5AL1, NPL, MBD3L1, MPND, NSFL1C, QTGAL, SLC6A18, NUP188, OXTR, ZNF606, SOST, RAPGEFL1, ZNF585B, LRFN3, PRR4, ITGB1BP2, HS3ST6, SH2D2A, ZNF25, MAEL, B3GALT4, CLVS1, KCNJ10, SCAP, BATF3, ZNF30, CHRNB4, PRPH, ZNF766, GK, GRM3, INHA, TRAF3IP2, MAP3K10, VPS37D, NAA40, ZBTB42, LRRD1, RAB40AL, PRSS36, GRXCR2, SLC23A1, ASB16, ZNF619, KCNV2, HSD11B2, NMBR, DYNLT5, SMN2, XKR5, ATP1A4, DBX2, CACNB1, GEMIN4, PEX7, SLC6A19, ZNF45, TNF, LIME1, MT1A, GDPD4, ZSCAN12, SFT2D3, ZNF615, IKZF5, PRRT1, ISLR2, RHBDL3, NAPSA, GTF2E1, MAST3, KCNN3, HLF, HLA-DOB, GCSAML, KLHL12, CDHR2, CHRND, FAM53A, PKD1L3, ELMOD3, ABHD8, MAGEE1, POLM, TRIM55, EPS8L1, TMEM100, NME8, OR52E5, NT5DC4, TRIM62, EPOP, LONRF3, OR2Z1, PWP2, COL4A3, MUC1, ZNF260, DNAJB7, GPR146, OIT3, NFKBIE, SEMA4G, B3GNT5, TEF, HELQ, CNPY4, CPN1, BCAS1, CNGB1, ZNF772, ZKSCAN7, NOXRED1, PDCL, GLB1L2, SIAH3, BRAT1, BRF1, UGT1A8, VRK3, SKIC2, ABHD6, FOXS1, RASEF, GLYATL1, ABCB5, NLRP9, TRMT61B, CLPSL2, UBL4B, NAGPA, ZNF607, EFCAB10, ZNF416, CTR9, FZD9, PIWIL1, CSNK2A3, CDH20, PABIR1, ICAM4, SUSD5, ATP10B, PCDHGA11, SELP, LGALS9, PSD2, CDH17, TFCP2L1, ZNG1B, IL21R, IGSF6, YY2, RASD2, PSKH2, SPINK13, SMO, RPAP3, TACR3, HEMK2, SLC15A4, KLHL10, NEURL4, UFSP2, NFS1, PRH2, HASPIN, TSNARE1, U2AF1L4, CYP4V2, IL20, ZGPAT, SMARCA2, GRID2IP, CAGE1, FGF6, PNOC, ASMT, GAL3ST4, ADAM8, ZNF805, KCNE4, SYT12, REP15, XPNPEP2, CFAP69, TMEM217, CPSF4, RAB3IL1, ASDURF, TTPAL, CNGA4, FGD5, FGFBP1, TOP3B, GALNTL6, SYPL2, ARHGEF25, ALDH1L1, MPZL3, TMEM129, PSTPIP1, PABPN1, PSD4, NICN1, ZNF350, ALPP, AGFG2, DBR1, SHISA8, DEPDC7, DTX3L, GPLD1, ZFP69, LHX6, DMRT2, LHX3, ABCA3, FHAD1, RAB39A, PGBD4, EXTL1, INSIG2, PPP1R26, CELSR3, BCDIN3D, MOSPD2, L3MBTL1, HDAC6, PTPA, CLEC17A, CNDP2, ZNF629, SLC30A2, SCARF1, KIAA2012, PRMT8, ZNF444, ZNF14, ASGR2, CCL17, CCDC120, NFE2, MAMDC4, HCN3, ZNF761, PANO1, CISH, IL18BP, RHOD, DDTL, DOK7, ALDH3A1, REEP1, CCR10, SETD6, ZNF543, CLEC4A

Column: IJC-156-2210-s003.xlsx-C_-_Oligonucleotides-Gene
Genes (26): AFP, GAPDH, REV3L, BIRC5, NANOG, MSH2, LGALS3, SOX17, POLH, ERBB2, BRCA2, GSR, ACTB, ANKRD1, FOXA2, CST1, APOA1, REV1, CXCR4, CDKN1A, ERCC2, GATA6, BCL2, SOX2, MLH1, GPC3

Column: IJC-156-2210-s004.pdf-10-Unnamed_0
Genes (8): LIPC, TLN2, SMAD6, SV2B, GATM, ANPEP, TSPAN3, ALPK3

Column: IJC-156-2210-s004.pdf-10-1_NDCF
Genes (5): UGDH, KIT, CPZ, PTPN13, SNCA
